Gene lists read by software from the paper's tables and supplementary files (Rummagene). Names were converted to human gene symbols, whatever the organism studied; row order is not kept.

Genes (20): AGO1, AKT2, BCL2, CACNA1C, CDK6, ESR1, FOXO1, IRS1, KRAS, LPP, MYC, PPARA, PTEN, RECK, RUNX2, SIRT1, TTN, VEGFA, WNT1, ZNF805
Column: fgene-16-1637427.nxml-TABLE_7-mRNA

Paper: PMC12310486
